Gene lists read by software from the paper's tables and supplementary files (Rummagene). Names were converted to human gene symbols, whatever the organism studied; row order is not kept.

Genes (19): AXL CA9 CRP CXCL8 FLT3 FLT3LG HGF IGF1 IGF1R IL6 KDR KITLG PAX5 SEMA3C SLC2A1 SPP1 TEK TIMP2 VEGFA
Column: 12967_2015_Article_747.nxml--Unnamed_0
Caption: to the normal distribution. The type of transformation applied is supplied in the Table **3**  Change in biomarkers on treatmentBaselineHypoxia-related makersCA9ClusterinGLUT1CaveolinOPNSignaling pathwaysVEGFAFLT3LAXLGas6c-METVEGFRFLT3SCFIGF1RIGFIIGFIIHGFInflammationCRPIL6Bone-related markersBSAPTrap5bSEMA3CMicro-environment/angiogenesisIL8ANG2TIMP2TIE2Thrombo spondin

Paper: PMC4712499
